Gene lists read by software from the paper's tables and supplementary files (Rummagene). Names were converted to human gene symbols, whatever the organism studied; row order is not kept.

Genes (19): BAZ1A, BAZ2B, BRD9, CCDC174, CCDC181, CEP295, CHD2, CHD4, CHD5, CHMP5, EEA1, GOLGA4, HMGB4, KIF5C, MYH10, PRM1, RBBP6, SSRP1, TRA2B
Column: fvets-09-993561.nxml--Unnamed_0

Paper: PMC9581129
